Paper: PMC4037227
Gene lists read by software from the paper's tables and supplementary files (Rummagene). Names were converted to human gene symbols, whatever the organism studied; row order is not kept.

Column: pone.0098279.pdf-0-Unnamed_0
Genes (22): CCL19, PECR, NFKBIA, LTA, MPO, TLR7, SOD1, TLR3, NCF1, CCL25, TLR5, CXCL9, CCL17, CCL2, TLR1, NFKB2, CXCL3, NFKBIL1, CCL21, CXCL6, PTX3, CCL23

Column: pone.0098279.pdf-1-Unnamed_0
Genes (18): CXCL1, CCR2, NCF1, TNFRSF1A, IL1B, CCL4, IL10RB, CXCL5, IL10RA, CCL2, NFKBIA, CCL7, CXCL2, IL1A, CCL20, CCL5, CXCL8, CXCR2

Column: pone.0098279.pdf-3-Unnamed_0
Genes (26): IL10RA, CCL1, CXCL1, CD81, CCL20, IL1R1, CXCL6, CCL5, CXCL2, TNFRSF1A, CXCL5, PSMA7, TXN, CCL4, CXCL3, IL1A, NCF1, CCR5, IL10RB, CCL7, CXCL13, CXCL8, IL1B, TNF, NFKBIA, MYD88
